Paper: PMC10634342
Source: Rummagene, which extracts columns of genes from supplementary tables. Genes are given as human symbols even where the study used another organism, and not in the table's order.

Column: fimmu-14-1273174.nxml--Target_gene
Caption: studies related to miRNAs/NLRP3 signaling with function of regulating the development of arthritis ( **Table 3**)  Targeting miRNAs to regulate NLRP3-mediated pyroptosis in arthritisPTENSIRT1SMAD2CTSBHAC3 and STAT1FBXO3NLRP3Caspase-1
Genes (6): SMAD2, NLRP3, PTEN, FBXO3, SIRT1, CTSB
